Source: Rummagene, which extracts columns of genes from supplementary tables. Genes are given as human symbols even where the study used another organism, and not in the table's order.

Genes (10): BCL2 BCL3 CCL2 CCL20 CCL5 CCR5 CCR7 CD209 CD3G IRF1
Column: pone.0076746.s005.xls-Sheet1-The_NF-кB_Signature
Caption: was sortable into four distinct categories: pro-inflammatory, cell-survival, NF-κB regulators, and, surprisingly, interferon regulators (**Table S3**)  The ccRCC NF-κB gene signature sorted by category. (XLS)  Click here for additional data file

Genes (10): BCL2A1 CD40 CD44 CD48 CD69 CD74 CX3CL1 CXCL10 IKBKB IRF2
Column: pone.0076746.s005.xls-Sheet1-Unnamed_1

Genes (10): CCND1 CXCL11 CXCL13 CXCL2 CXCL5 CXCL9 ENG FAS IRF7 NFKB1
Column: pone.0076746.s005.xls-Sheet1-Unnamed_2

Genes (9): CXCL8 ICAM1 IL15 IL15RA IL1B LTB MMP1 MYC NFKBIA
Column: pone.0076746.s005.xls-Sheet1-Unnamed_3

Genes (9): MMP9 NOD2 PDGFD PSMB9 PTAFR SERPINB9 SERPINE1 SLC2A5 TNFAIP3
Column: pone.0076746.s005.xls-Sheet1-Unnamed_4

Genes (8): POLK TAP1 TFPI2 TGM2 TLR2 TNC VCAM1 VEGFC
Column: pone.0076746.s005.xls-Sheet1-Unnamed_5

Genes (22): APOC3 CCR5 CD3G CD40LG CRP CXCL8 ENG FAS ICAM1 IL1A IL1B IL1RN IL2 IL2RA IL6 IL9 LTA SELE TAP1 TNF TP53 TPMT
Column: pone.0076746.s004.xls-Sheet1-List_of_NF-kB_Target_Genes
Caption: on [35]] with our own datasets [36,37] to curate a total of 137 genes (**Table S2**)  List of NF-κB target genes used for meta-analysis. (XLS)  Click here for additional data file

Genes (24): AGER ALOX12B BCL2L1 BDKRB1 CD40 CD44 CD48 CSF1 CSF2 CSF3 CXCR5 FASLG GSTP1 IL11 IRF7 NOS2 NQO1 OPRM1 PTAFR PTGS2 SCNN1A SOD2 TNFRSF9 VCAM1
Column: pone.0076746.s004.xls-Sheet1-Unnamed_1
Caption: on [35]] with our own datasets [36,37] to curate a total of 137 genes (**Table S2**)  List of NF-κB target genes used for meta-analysis. (XLS)  Click here for additional data file

Genes (24): CCL11 CCL2 CCL5 CCR7 CD69 CR2 CXCL5 F3 HMOX1 IFNB1 IL13 IL15RA IRF1 IRF2 IRF4 LTB MYC NFKB2 PDGFB PLAU PSMB9 PTX3 SELP TNC
Column: pone.0076746.s004.xls-Sheet1-Unnamed_2
Caption: on [35]] with our own datasets [36,37] to curate a total of 137 genes (**Table S2**)  List of NF-κB target genes used for meta-analysis. (XLS)  Click here for additional data file

Genes (22): BCL2 BCL2A1 BCL3 CCL15 CD74 CD80 CD83 ELF3 IER3 MMP9 NFKB1 PLCD1 RELB S100A6 SLC2A5 STAT5A TACR1 TFPI2 TGM2 TNFAIP3 VEGFC VIM
Column: pone.0076746.s004.xls-Sheet1-Unnamed_3
Caption: on [35]] with our own datasets [36,37] to curate a total of 137 genes (**Table S2**)  List of NF-κB target genes used for meta-analysis. (XLS)  Click here for additional data file

Genes (24): ACOD1 CCL1 CCL19 CCL20 CCL3 CCND1 CD209 CHUK FTH1 GADD45A IKBKB IKBKE IL15 KLK3 MGMT NFKBIA NOD2 NR4A2 PDGFD POLK PSMA2 REL RELA TLR2
Column: pone.0076746.s004.xls-Sheet1-Unnamed_4
Caption: on [35]] with our own datasets [36,37] to curate a total of 137 genes (**Table S2**)  List of NF-κB target genes used for meta-analysis. (XLS)  Click here for additional data file

Genes (16): ADAMTS4 CTSB CX3CL1 CXCL10 CXCL11 CXCL13 CXCL2 CXCL9 MMP1 MMP13 MMP3 SAA1 SAA2 SERPINA3 SERPINB9 SERPINE1
Column: pone.0076746.s004.xls-Sheet1-Unnamed_5
Caption: on [35]] with our own datasets [36,37] to curate a total of 137 genes (**Table S2**)  List of NF-κB target genes used for meta-analysis. (XLS)  Click here for additional data file

Genes (29): AIDA AKT3 APOL3 APOL6 ASCC3 ATM B2M B3GNT5 B4GALT5 BDNF BMP2 C2 C21orf91 CASP1 CASP4 CCL8 CCRL2 CD274 CD40 CD93 CFB CITED2 CLDND1 CLEC2D CMPK2 CSTA CTSS CXCL10 CXCL11
Column: pone.0076746.s006.xls-Sheet1-The_Interferon_Signature
Caption: I IFN signaling occurs in ccRCC. The 164-gene ‘IFN gene signature’ is listed in **Table S4**  Genes comprising the ccRCC IFN signature. (XLS)  Click here for additional data file

Genes (29): CALHM6 CXCL9 CXCR6 DAPP1 DCP2 DDX60 DLL1 DOCK10 DUSP1 EHD4 ELF1 EVI2A FAM110C FAM171B FAT4 FCHO2 FLI1 FMNL2 GBP2 GBP4 GBP5 GEM GLCCI1 GNB4 HLA-B HLA-C HLA-F RIGI TENT5A
Column: pone.0076746.s006.xls-Sheet1-Unnamed_1
Caption: I IFN signaling occurs in ccRCC. The 164-gene ‘IFN gene signature’ is listed in **Table S4**  Genes comprising the ccRCC IFN signature. (XLS)  Click here for additional data file

Genes (29): CGAS HOPX IFI35 IFI44 IFIH1 IFIT1 IFIT2 IFIT3 IL13RA1 IL15 IL15RA IL18 IL18BP IL33 IL7 INPP1 IRF1 IRF7 ISG15 ISG20 ITGA4 JAK2 LGALS8 LGALS9 LNPK MCM6 MEF2C MITD1 MLKL
Column: pone.0076746.s006.xls-Sheet1-Unnamed_2
Caption: I IFN signaling occurs in ccRCC. The 164-gene ‘IFN gene signature’ is listed in **Table S4**  Genes comprising the ccRCC IFN signature. (XLS)  Click here for additional data file

Genes (29): MNDA MX1 MX2 NAA25 NAMPT NLRC5 NMI NT5C3A OAS1 OAS2 OAS3 PARP12 PARP14 PARP8 PARP9 PCDH10 PCDH17 PCGF5 PELI1 PHF11 PLAAT3 PML PSMB10 PSMB8 PSMB9 PTPN22 PTTG1 RBM43 RIN2
Column: pone.0076746.s006.xls-Sheet1-Unnamed_3
Caption: I IFN signaling occurs in ccRCC. The 164-gene ‘IFN gene signature’ is listed in **Table S4**  Genes comprising the ccRCC IFN signature. (XLS)  Click here for additional data file

Genes (29): RNF135 RNF139 RNF213 RSAD2 S1PR1 SAMD9L SAMHD1 SAP30 SERPINB1 SERPINB9 SLCO2A1 SLCO4A1 SLFN5 SNX10 SP110 STAMBPL1 STAT1 TAOK3 TAP2 TAPBP TAPBPL TCIRG1 TDRD7 TGFB2 THBD TIPARP TLR2 TLR3 TMEM140
Column: pone.0076746.s006.xls-Sheet1-Unnamed_4
Caption: I IFN signaling occurs in ccRCC. The 164-gene ‘IFN gene signature’ is listed in **Table S4**  Genes comprising the ccRCC IFN signature. (XLS)  Click here for additional data file

Genes (19): TMEM171 TMEM184B TMEM67 TNFSF10 TOR1AIP1 TOR3A TRAFD1 TRIM14 TRIM21 TRIM25 TRIOBP TUT7 UACA VCAN VMA21 VNN1 WHAMM XAF1 ZNFX1
Column: pone.0076746.s006.xls-Sheet1-Unnamed_5
Caption: I IFN signaling occurs in ccRCC. The 164-gene ‘IFN gene signature’ is listed in **Table S4**  Genes comprising the ccRCC IFN signature. (XLS)  Click here for additional data file

Paper: PMC3792024
